Gene lists read by software from the paper's tables and supplementary files (Rummagene). Names were converted to human gene symbols, whatever the organism studied; row order is not kept.

Genes (8): CCDC50 COL11A2 KCNQ4 TECTA COCH GJB3 POU4F3 MYO6
Column: audio-9-2-230.nxml--Gene
Caption: on the first and last audioprofile, several genes were predicted after completion of analysis (**Table 2**)  List of predicted genes based on the first and on the last audiogramGJB3COCHKCNQ4unknownMYO6POU4F3SCL17A8CCDC50TECTACOL11A2MIRN96

Paper: PMC6843421
